Paper: PMC9563305
Source: Rummagene, which extracts columns of genes from supplementary tables. Genes are given as human symbols even where the study used another organism, and not in the table's order.

Column: cells-11-02980.nxml--Gene
Caption: expressed m6A peaks (Figure 1B). The top 20 differentially expressed peaks are presented in **Table 2**  The top 20 differentially methylated m6A peaksUpPSMF1TCAF2SLA2SEPT9OR2T8THAP6TMF1ZNF774DownARSIMDGA1TULP2XYLT1CLEC18AAL953854.2-002HYDINMRGPRGC10orf54
Genes (16): ALKBH5, FTO, GAPDH, HNRNPC, METTL14, METTL3, RBM15, RBM15B, VIRMA, WTAP, YTHDC1, YTHDC2, YTHDF1, YTHDF2, YTHDF3, ZC3H13

Column: cells-11-02980.nxml--Regulation
Genes (16): ARSI, CLEC18A, HYDIN, MDGA1, MRGPRG, OR2T8, PSMF1, SEPTIN9, SLA2, TCAF2, THAP6, TMF1, TULP2, VSIR, XYLT1, ZNF774
